Paper: PMC7060644
Gene lists read by software from the paper's tables and supplementary files (Rummagene). Names were converted to human gene symbols, whatever the organism studied; row order is not kept.

Column: 12881_2020_989_MOESM1_ESM.docx-2-Gene
Caption: were recruited in this study; their clinical information and data are shown in Table **1**  Additional file 1: Supplementary Table 1. Statistics of the aligned data. Supplementary Table 2. Outline of filtering the polymorphisms. Supplementary Table 3. Sequence variants identified that is associated with preeclampsia
Genes (6): COL18A1, CTLA4, FKTN, MYH7, SYNE1, TTN
